Source: Rummagene, which extracts columns of genes from supplementary tables. Genes are given as human symbols even where the study used another organism, and not in the table's order.

Genes (170): ACRV1, ADAMTS1, ADM, AEN, APOL4, ARID5B, ARRDC3, ARRDC4, BCL6, BEX2, BHLHE40, BYSL, CALHM6, CBX6, CCDC121, CCDC86, CCL2, CCL7, CCL8, CCNG2, CCR6, CCR7, CD69, CDC25A, CDH10, CDKN1C, CFAP92, CHD2, CISH, CNTN1, COA7, COL20A1, CXCL10, CXCL11, CYCS, CYTH4, DCAF13, DUSP6, DYRK1B, EGR1, EMP1, EPHA7, ETV5, EXOSC4, F3, FAABTP, FAM13A, FARSB, FBXO32, FNBP1, FOSL1, GABARAPL1, GABRB2, GBP1, GBP5, GDPD1, GEM, GEMIN4, GOLIM4, GPR18, H2AC11, H2AC6, H2BC3, HBEGF, HEATR3, HPGD, HSPD1, IL1RAP, IL2RA, KBTBD8, KLC4, KLHDC8B, KLHL24, KRCC1, LAMA3, LGALS12, LTB, LYAR, MARS2, MYC, NANOS1, NIP7, NOP16, NOS2, NXT1, OSM, PALLD, PAQR8, PCDHB10, PCDHGA1, PDP2, PER2, PHLDA2, PIK3IP1, PIM1, PITX2, PMP22, PNO1, POLR1C, POLR3G, PPAT, PRDM13, RAB30, RCL1, RDH10, RHOJ, RNASE4, RNF213, RPL23, RRP15, RRS1, RSAD2, SDF2L1, SEPTIN10, SESN3, SH2D3C, SLC16A1, SLC19A2, SLC25A32, SLC25A33, SLC2A3, SLC35G1, SLC39A14, SMIM14, SOCS1, SOCS2, SOCS3, SPRED1, SQLE, STEAP4, STON1, STOX2, SURF6, SYDE2, TAF1C, TAGAP, TENT5B, TENT5D, THAP10, TIGAR, TMEM145, TMEM187, TMEM273, TNFRSF10D, TOX, TRAK2, TRIB2, TSC22D1, TSC22D3, TSLIG3A, TWNK, UPP1, URB2, UTP15, VANGL2, VNN1, WDR26, WDR3, WDR89, WT1, XBP1, YPEL1, YPEL2, YPEL4, YRDC, ZER1, ZNF235, ZNF654, ZNF763, ZNRF3
Column: gkq149_supplementary_file_3.xls-regulated_genes_in_EOL1_microarray-Unnamed_1
Caption: [Supplementary Data]

Genes (58): ARNT, ATF1, ATF3, ATF4, ATF6, BCL6, CDX2, CEBPA, CEBPE, CREB1, E2F1, EGR1, EGR3, ELK1, ESR1, ESR2, ETS1, ETS2, ETV4, FLI1, FOS, FOSL1, FOXO1, FOXO3, FOXO4, GLI1, GLI2, HIF1A, HNF1B, JUN, JUND, LEF1, MAZ, MYBL2, MYC, NFIC, NFIX, NFKB1, PAX8, PGR, POU2F1, POU2F2, REL, RELA, SOAT1, SP1, SP3, SP4, SPI1, SRF, STAT1, STAT3, STAT5A, STAT5B, TBP, TFAP2A, TP53, WT1
Column: gkq149_supplementary_file_3.xls-EOL1_microarray_expirement_TFactS_SignLess-Analysis_file_FT_Eol_txt
Caption: [Supplementary Data]

Genes (363): ABCA5, ACAT2, ACOT7, ADAMTS5, ADCY7, ADGRG6, ADM, AGTR1, AKR1C1, ALCAM, ALDH1A1, ALDH3B1, AMIGO2, AMOTL2, AMPH, ANGPTL2, ANPEP, ANXA3, APOBEC3B, ARG2, ARHGAP22, ARHGDIB, ARNT2, AURKA, AURKB, BAMBI, BARD1, BEX4, BICRAL, BIRC5, BMAL2, BMP2K, BUB1, BUB1B, C1GALT1, C1R, C1RL, C2CD2, CA12, CADM1, CCL2, CCNA2, CCNB1, CCND1, CCNE2, CDC20, CDC6, CDC7, CDCA8, CDCP1, CDH6, CDK2AP2, CDKN1C, CDKN3, CEBPD, CEMIP, CENPA, CENPF, CENPU, CEP15, CEP170, CEP55, CEP83, CHRDL1, CKS2, CLEC3B, CLIC3, CLIP3, CNIH3, COBLL1, COL13A1, COL21A1, CORO2B, CPA3, CRISPLD2, CSRP2, CTIF, CTSF, CUL4B, CYP1B1, DAAM2, DACT1, DAPK1, DAPK2, DCBLD2, DDX39A, DEPDC1, DHCR7, DHRS3, DIO2, DLGAP4, DLGAP5, DNAJB4, DNAJC3, DOCK4, DONSON, DPT, DUSP6, EBP, ECM2, EDN1, EFHD1, EHD4, EIF5A, ELOVL6, EMX2, ENPP1, EPHB6, ESM1, ETV1, EXO1, EXOSC9, EXPH5, F2RL1, FABP3, FABP5, FASN, FAT4, FEN1, FGF2, FGF5, FHL1, FHOD1, FOS, FOXC1, FOXN3, FUS, G0S2, GABARAPL1, GADD45B, GALNT6, GAP43, GDPD5, GEM, GINS2, GK, GLS, GMPPB, GPR37, GPRASP1, GREM2, GRIA1, GRP, GTSE1, H1-4, HAS2, HBEGF, HCFC1R1, HDAC9, HGF, HMGA2, HMGCS1, HMMR, HNMT, HOXA10, HPCAL1, HS3ST3A1, HSD17B2, HSD17B6, HSPB2, ID2, IFIT1, IFIT2, IFIT3, IGF2, IGFBP3, IL4R, INHBA, INHBB, INSIG1, IRS2, ITGA2, ITGA3, ITGA6, ITIH5, ITPR3, JAG1, JAM2, JPT1, KHDRBS3, KIF11, KIF14, KIF20A, KIF2C, KIF4A, KIZ, KLF4, KLF5, KLF6, KRT7, LAMA2, LBH, LDLR, LMCD1, LMOD1, LPIN1, LPXN, LRP8, LTBP1, MAB21L1, MAD2L1, MALL, MANF, MAP2K6, MAP3K5, MAPKAPK3, MBNL2, MCM10, MCM5, MELK, MEST, MFAP3L, MID1, MKI67, MLLT11, MMP1, MMRN2, MN1, MTCL1, MTSS1, MXI1, NBEA, NCLN, NDC80, NEDD9, NET1, NETO2, NFYB, NLRP1, NREP, NRP1, NUAK1, NUDT4, NUSAP1, ODC1, OGN, OLFM4, OLFML2A, OLR1, OMD, OPCML, OSR2, PAPPA, PBK, PBXIP1, PCDH8, PDE1A, PDE4B, PDGFA, PDGFD, PDSS1, PFAS, PGRMC2, PHLDA1, PHLDA2, PKIA, PKP4, PLAAT3, PLAC8, PLAU, PLAUR, PLCE1, PLEK2, PLK2, PLK4, PLSCR4, PMAIP1, PODXL, POLE2, POPDC3, PPFIBP2, PRC1, PRELP, PRKD1, PRSS1, PRSS12, PRSS2, PRSS3, PTCH1, PTGER4, PTGIS, PTGS2, PTTG1, RAB11FIP2, RAB27A, RACGAP1, RAD51, RAD51AP1, RASGRP1, RCAN2, RDH11, RECQL, RGS17, RGS4, RHOBTB1, RHOBTB3, RNF41, RRM2, RUNX1, SACS, SCD, SDF2L1, SECTM1, SELENOP, SEMA5A, SERPINB7, SGK1, SH2B3, SH2D4A, SHCBP1, SHOX2, SIM1, SIX2, SKA1, SKP2, SLC20A1, SLC38A4, SLIT3, SMTN, SNRPA1, SOX9, SPAG5, SPC25, SPRY2, SPRY4, SSR3, ST3GAL5, STC1, STC2, STEAP1, STK17B, SUGCT, SVEP1, TACC3, TCEAL1, TCF7L2, THEMIS2, TJP2, TLE4, TM4SF1, TOP2A, TPD52L1, TPX2, TREX2, TRIP13, TRPC6, TRPV2, TTK, TUBG1, TUFT1, TWIST1, TYRO3, UBE2C, VDR, VGLL3, WEE1, WNT2, WNT5A, WWTR1, ZFAND5, ZHX2, ZNF281, ZWINT
Column: gkq149_supplementary_file_3.xls-regulated_genes_common_PDGF24h_and_FGF24h-Genes_significantly_regulated_threshold_2_fold
Caption: [Supplementary Data]

Genes (74): AR, ARX, ATF1, ATF2, ATF4, BCL6, CDX2, CEBPA, CEBPB, CEBPD, CREB1, CREM, E2F1, E2F4, EGR1, ELK1, ELK4, ESR1, ETS1, ETS2, ETV4, FLI1, FOS, FOSL1, FOXO1, FOXO3, GLI1, GLI2, HLF, HNF1A, HNF4A, HOXA10, JUN, JUNB, JUND, LEF1, MYC, NFATC1, NFATC2, NFE2L2, NFIA, NFIC, NFKB1, NR2E1, PGR, POU2F1, PPARA, PPARD, PPARG, RARA, RARB, REL, RELA, RUNX2, SMAD1, SOAT1, SP1, SP2, SP3, SP4, SPI1, SRF, STAT1, STAT3, STAT5A, STAT5B, TBP, TFAP2A, TP53, USF1, USF2, VDR, WT1, ZBTB16
Column: gkq149_supplementary_file_3.xls-FGF_PDGF_24h_common_microarray_experiment_TFactS_SignLess-Analysis_file_AE_FGF_PDGF_24h_Commun_txt
Caption: [Supplementary Data]

Genes (53): BCL3, BHLHE40, BTG2, CCL2, CCNL1, CEBPD, CISH, CXCL2, DLX2, DUSP2, ETS2, FOSL1, GADD45B, HBEGF, ID1, IL11, ING1, IRF1, JMJD6, JUN, KCNE4, KLF10, MAP3K8, MCL1, NR4A1, NR4A2, NR4A3, PER1, PHLDA1, PIM1, PLAUR, PLK2, PMAIP1, RGS3, RGS4, SERTAD3, SGK1, SLC2A14, SLC2A3, SOCS2, SOCS3, SOWAHC, SPIDR, SPRY4, STC1, TCIM, TM4SF1, TNC, VEGFA, YRDC, ZC3H12A, ZFP36L1, ZNF331
Column: gkq149_supplementary_file_3.xls-regulated_genes_in_PDGF1h_but_not_FGF1h-Genes_significantly_regulated_threshold_2_fold
Caption: [Supplementary Data]

Genes (53): AR, ARNT, ATF1, ATF2, BCL6, CDX2, CREB1, CREM, E2F4, EGR1, ELK1, ESR1, ETS1, ETS2, FLI1, FOS, FOSL1, FOXO1, FOXO3, GATA1, GLI1, GLI2, HIF1A, HNF1B, JUN, JUNB, JUND, MEF2A, MSX2, MYC, NFIC, NFKB1, PGR, PITX2, PPARD, PPARG, RARA, RARB, REL, RELA, RELB, SMAD3, SMAD4, SOAT1, SP1, SP3, SP4, STAT1, STAT3, STAT5A, STAT5B, TFAP2A, TP53
Column: gkq149_supplementary_file_3.xls-PDGF_but_not_FGF_1h_microarray_experiment_TFactS_SignLess-Analysis_file_AE_PDGF_but_not_FGF_1h_txt
Caption: [Supplementary Data]

Genes (1391): A2M, AACS, AANAT, AATF, ABCA1, ABCB1, ABCC1, ABCC2, ABCC3, ABCC4, ABCC8, ABCG1, ABCG5, ABCG8, ABI2, ACACA, ACADSB, ACAT2, ACE, ACHE, ACKR1, ACLY, ACSL4, ACSL5, ACSS2, ACTA2, ADA, ADAM12, ADAM19, ADAM2, ADD3, ADGRG2, ADIPOQ, ADM, ADRB1, AFP, AGRP, AHR, AHSP, AIFM2, AIMP2, AKAP13, AKAP4, AKAP8L, AKR1B1, AKT1, ALCAM, ALDH1A1, ALDH3A1, ALDH3A2, ALDH9A1, ALDOA, ALDOC, ALOX12, ALX4, AMH, AMHR2, ANGPT1, ANGPT2, ANGPT4, ANGPTL2, ANKRD1, ANP32A, ANPEP, APAF1, APCDD1, APCS, APEX1, APH1A, APOA1, APOC3, APOD, APOE, APP, AR, ARHGAP26, ARL4A, ARPC3, ARTN, ASAH1, ASCL1, ASNS, ATF5, ATG12, ATM, ATP10B, ATP1A1, ATP1A3, ATP4A, ATP5PD, ATP6V0B, ATP6V1C1, ATP8A1, ATP9A, AXIN2, B2M, B4GALT3, BACH1, BAG2, BAG3, BAK1, BAMBI, BAX, BBC3, BCL2, BCL2A1, BCL2L1, BCL2L11, BCL2L13, BCL2L2, BCL3, BCL6, BDKRB1, BHLHE40, BID, BIK, BIRC3, BIRC5, BIRC7, BLK, BLVRA, BLVRB, BMI1, BMP1, BMP2, BMP4, BMP5, BMP7, BMPER, BNC1, BNIP3, BNIP3L, BOK, BRCA1, BRD2, BSG, BTG1, BTRC, C1QBP, C4A, CA3, CACNA1S, CAD, CALR, CAMK1, CAMK1D, CAPN2, CARS1, CASP1, CASP14, CASP2, CASP3, CASP4, CASP6, CASP7, CASP8, CAT, CAV1, CAVIN2, CBLB, CBX3, CCK, CCL17, CCL2, CCL4, CCL5, CCL7, CCN1, CCN2, CCN4, CCN5, CCNA1, CCNA2, CCNB1, CCNB2, CCND1, CCND2, CCND3, CCNE1, CCNG1, CCNG2, CCPG1, CCT3, CCT5, CCT6A, CD14, CD19, CD24, CD36, CD4, CD40, CD40LG, CD44, CD55, CD70, CD82, CD83, CD84, CD8A, CDC14A, CDC25A, CDC25B, CDC25C, CDC45, CDC6, CDC7, CDH11, CDH2, CDH3, CDH7, CDK11B, CDK2, CDK4, CDK6, CDKN1A, CDKN1B, CDKN1C, CDKN2A, CDKN2B, CDKN2D, CDX1, CDX4, CEACAM1, CEACAM5, CEACAM6, CEACAM7, CEBPA, CEBPB, CEBPD, CER1, CETP, CFC1, CFLAR, CGA, CHEK1, CHGA, CHI3L1, CHORDC1, CHRM1, CHRNA3, CHRNE, CHST12, CHUK, CIITA, CISH, CITED2, CKS1B, CKS2, CLCA1, CLCA2, CLCN1, CLCN3, CLDN1, CLDN2, CLEC2B, CLK2, CLU, CNKSR1, CNN2, CNOT8, CNR1, CNTN2, COL10A1, COL13A1, COL1A1, COL1A2, COL2A1, COL3A1, COL5A2, COL6A1, COL6A2, COL6A3, COL7A1, COQ8A, COX17, COX4I1, COXFA4, CP, CPD, CPOX, CR2, CRAT, CREBBP, CRIPTO, CRLF1, CRYGB, CSDE1, CSF1, CSF2, CSH1, CSN1S1, CSN2, CSNK2A1, CSRP2, CST4, CTNNA2, CTNNB1, CTNND2, CTSD, CTSE, CTSL, CX3CL1, CXCL1, CXCL12, CXCL14, CXCL2, CXCL3, CXCL6, CXCL8, CXCL9, CXCR3, CXCR4, CYCS, CYP11A1, CYP11B1, CYP17A1, CYP19A1, CYP1A2, CYP21A2, CYP24A1, CYP26A1, CYP27A1, CYP2B6, CYP7A1, CYP7B1, DAAM1, DAB2, DAP3, DAPK1, DAPK2, DARS2, DBH, DBI, DCAF6, DCN, DCT, DDB2, DDIT3, DDT, DDX17, DDX18, DDX5, DDX6, DEFA5, DEPP1, DHCR7, DHX15, DIO2, DIO3, DIRAS2, DKK1, DKK2, DKK4, DLAT, DLD, DLK1, DLL1, DLL4, DLX3, DLX4, DLX5, DMP1, DNAJA4, DNAJB1, DNAJB9, DNER, DNMT1, DPAGT1, DPEP1, DRG2, DSP, DST, DTX1, DUSP1, DUSP4, DUSP6, DYNC1I1, E2F1, E2F3, EBP, ECM1, ECRG4, EDN1, EDN3, EEF2, EFEMP1, EFNA1, EFNB2, EGFR, EGR1, EGR2, EI24, EIF3B, EIF3C, EIF4B, EIF4E, EIF4G1, EIF5, EIF5B, ELANE, ELF3, ELK1, ELK3, ELOVL2, ELOVL5, ELOVL6, EMB, EMP1, EMX2, EN2, ENC1, ENDOU, ENHO, ENO1, ENO4, ENPP1, ENPP2, EP300, EPB41L4A, EPCAM, EPHA2, EPHB2, EPHB3, EPO, EPOR, EPRS1, ERBB2, ESR1, ETV5, ETV6, EVPL, EXOSC6, EXOSC8, EZH2, F10, F13A1, F3, FA2H, FABP2, FABP3, FABP4, FABP7, FADD, FADS1, FADS2, FAS, FASLG, FASN, FBLIM1, FBLN2, FBN1, FBN2, FBP1, FCER2, FCGR1A, FDFT1, FDPS, FDX1, FDXR, FEN1, FES, FFAR3, FGA, FGF10, FGF13, FGF18, FGF20, FGF5, FGF6, FGF9, FGFR1, FGG, FH, FJX1, FKBP1A, FKBP4, FKBP5, FLT1, FMO1, FN1, FOLH1, FOS, FOSL1, FOXA1, FOXA2, FOXD1, FOXE1, FOXM1, FOXN1, FOXO1, FRK, FSCN1, FSHB, FSHR, FST, FUBP1, FUT1, FUT8, FXYD3, FZD1, FZD2, FZD3, FZD6, FZD7, G6PC1, GABARAP, GAD1, GAD2, GADD45A, GALNT1, GAMT, GAP43, GAPDH, GAST, GATA1, GATA2, GATA3, GATM, GBP2, GCC2, GCK, GCN1, GCSH, GDF1, GGTA1, GH1, GJA1, GJA4, GJA5, GKAP1, GLCE, GLI1, GLI3, GLUL, GM2A, GMFG, GML, GNL3, GNRH1, GNRHR, GOSR1, GP5, GP9, GPAM, GPC3, GPD2, GPT2, GPX2, GPX3, GRB10, GRB14, GREM2, GRHL2, GRIN1, GRK5, GSTM2, GSTP1, GSTT2, GTF2H2, GTF2I, GTF3A, GYPB, H2AX, H2AZ1, H2BC21, HAL, HAND2, HAS2, HBB, HBP1, HEBP2, HERC5, HERPUD1, HES1, HES5, HES7, HEY1, HEY2, HIF1A, HIGD1A, HIP1, HK1, HLA-DRA, HLA-E, HMGCR, HMGCS1, HMGN2, HMOX1, HMX2, HNF1A, HNF1B, HNF4A, HNRNPA1, HNRNPA2B1, HNRNPD, HNRNPH1, HOXA4, HOXA5, HOXB3, HOXB4, HOXD1, HP, HPD, HPGD, HRAS, HSD11B1, HSD17B1, HSD17B2, HSD3B2, HSF1, HSP90AA1, HSP90AB1, HSP90B1, HSPA1A, HSPA4, HSPA8, HSPA9, HSPD1, HSPE1, HSPH1, HTR1A, HTRA1, HUS1, HYCC1, IBSP, ICAM1, ID1, ID2, ID3, ID4, IDE, IDI1, IDO1, IER3, IFI16, IFITM1, IFNG, IFNGR1, IGF1, IGF1R, IGF2, IGFBP1, IGFBP3, IGFBP4, IGFBP6, IGFBP7, IGK, IHH, IKBKG, IL10, IL13, IL18, IL1B, IL1R1, IL1R2, IL2, IL2RA, IL2RB, IL3, IL4, IL5, IL5RA, IL6, IL6ST, ILF3, IMPACT, INHA, INHBB, INMT, INSIG1, INSIG2, INSM1, IRF1, IRF7, IRF8, IRF9, IRS1, IRS2, ISYNA1, ITGA1, ITGA2, ITGA2B, ITGA5, ITGA6, ITGAD, ITGAM, ITGAV, ITGAX, ITGB1, ITGB2, ITGB5, ITIH3, IVL, JAG1, JAK1, JUN, JUNB, JUP, KANK1, KAT2B, KAT5, KDR, KEL, KIAA1217, KIDINS220, KLF4, KLF5, KLF7, KLK2, KLK3, KLK4, KLK8, KREMEN1, KRT1, KRT14, KRT17, KRT18, KRT19, KRT5, L1CAM, LALBA, LAMB3, LAMC2, LAMP1, LASP1, LAT, LBX1, LDHA, LDHB, LDLR, LECT2, LEF1, LEFTY2, LENEP, LEP, LGALS3, LGALS8, LGI2, LHB, LHCGR, LHFPL6, LHX3, LIMA1, LITAF, LMAN2L, LMO2, LOX, LPIN2, LPL, LRP1, LRP2, LRRC17, LSS, LTA4H, LTBR, LTC4S, LUM, LYZ, MAD1L1, MAD2L1, MAP2K5, MAP3K1, MAP3K12, MAP3K4, MAP3K6, MAP4, MAPK3, MAPK6, MARK3, MARK4, MAT2A, MAZ, MBD1, MC2R, MCL1, MCM2, MCM5, MCM6, MDK, MDM2, ME1, MED22, MEOX1, MEOX2, MET, METAP2, METTL1, MFAP3L, MGMT, MGP, MGRN1, MGST1, MIF, MLLT10, MME, MMP1, MMP10, MMP13, MMP2, MMP26, MMP3, MMP7, MMP9, MNT, MR1, MRC1, MSH2, MSLN, MSMO1, MSN, MSTN, MSX1, MSX2, MT2A, MTAP, MTHFD1, MTRR, MTSS1, MTUS1, MUC1, MUC2, MUC6, MUSTN1, MVD, MVK, MXD1, MYB, MYBL2, MYC, MYCBP, MYCL, MYCN, MYD88, MYF5, MYH11, MYH2, MYO15A, MYO1E, MYOD1, NAIP, NAP1L1, NCAM1, NCOA2, NDRG2, NEDD4L, NEK2, NES, NEUROG1, NEUROG3, NF1, NFATC4, NFE2L2, NFKB1, NFKB2, NFKBIA, NGLY1, NHLH1, NID1, NKD1, NKX2-2, NKX2-5, NKX6-2, NME1, NME2, NNMT, NOCT, NOP56, NOS2, NOS3, NOTCH1, NOTUM, NPC1, NPDC1, NPM1, NPPC, NPR1, NPTX1, NPY, NPY1R, NPY2R, NQO1, NR0B1, NR0B2, NR1H2, NR1H4, NR1I4, NR2F2, NR3C1, NR4A1, NRARP, NRCAM, NT5E, NTN1, NTRK2, NTRK3, NTSR1, NUCB1, NUCLEOLIN, NUP155, NUTF2, OAT, ODC1, OGT, OLIG1, OLIG2, ORC1, OSM, OSMR, OSTN, OXT, PAM, PANK1, PAPSS2, PARK7, PAX1, PAX2, PAX3, PAX5, PAX6, PAX8, PBX1, PCCA, PCK1, PCK2, PCNA, PCSK6, PCYT1A, PCYT2, PDCD5, PDCD6IP, PDE4B, PDE9A, PDGFA, PDGFB, PDK4, PECAM1, PEG3, PENK, PER1, PERP, PEX19, PF4, PFKFB1, PFKL, PFKM, PGC, PGK1, PHB1, PHEX, PHLDA1, PHLDA3, PI16, PI3, PIAS1, PIDD1, PIGQ, PIK3CA, PIK3R1, PIK3R3, PIM1, PINK1, PITPNB, PITX2, PKD1, PKLR, PLA2G2A, PLAU, PLAUR, PLK1, PLK2, PLK4, PLPP3, PLS3, PLSCR1, PLTP, PLXNA2, PMAIP1, PMEPA1, PML, PMP22, PMVK, PNMT, PNP, PNRC1, POLA1, POLB, POLD1, POLE2, POLR2F, POMC, POU1F1, POU2AF1, PPARD, PPARG, PPAT, PPID, PPIF, PPM1D, PPP1CB, PPP2R2B, PRDM8, PRDX4, PRF1, PRG4, PRKAB1, PRKACA, PRKCD, PRKCE, PRKCH, PRL, PRLR, PROC, PRODH, PROKR1, PRPSAP1, PSAP, PSEN1, PSENEN, PSMB5, PSMB6, PSMB8, PSMG1, PSPN, PTCH1, PTCH2, PTCRA, PTEN, PTGER4, PTGS2, PTH1R, PTHLH, PTK7, PTMA, PTN, PTP4A1, PTPA, PTTG1, PTX3, PVR, PYCR1, QPCT, RAD51B, RAN, RANBP1, RARA, RARB, RARG, RARS1, RASGRF1, RASL11B, RASSF8, RB1, RBL1, RBL2, RBM24, RBP1, RBPMS, RCC1, RCN1, RCVRN, REL, RELA, RELB, REN, REST, RET, RFC1, RFC2, RGS16, RGS4, RHOB, RHOH, RLF, RNASE3, RNF149, ROCK1, RORC, RPE65, RPIA, RPL10, RPL12, RPL13, RPL19, RPL21, RPL22, RPL23, RPL26, RPL27, RPL29, RPL3, RPL30, RPL32, RPL35, RPL36A, RPL41, RPL5, RPL6, RPL7, RPL9, RPLP1, RPS12, RPS13, RPS15A, RPS16, RPS18, RPS19, RPS20, RPS23, RPS6KA3, RPS7, RPS9, RRM2B, RSPO2, RUNX1, RUNX2, RUVBL2, S100A10, S100A4, S100B, SAA1, SAA2, SALL1, SAT1, SATB1, SC5D, SCAP, SCARA5, SCARB1, SCD, SCG5, SCGB1A1, SCGB2A2, SCNN1A, SCNN1G, SDC2, SEC63, SEL1L, SELE, SELENOP, SELP, SEMA3C, SEMA3F, SEMA5B, SEPTIN7, SERP1, SERPINA1, SERPINA3, SERPINA5, SERPINB2, SERPIND1, SERPINE1, SERPINF2, SERTAD1, SESN1, SF1, SFN, SFRP1, SFRP2, SFRP4, SGK1, SH3GLB1, SHH, SIAH1, SIM2, SIVA1, SKIC8, SKP2, SLC16A1, SLC19A1, SLC1A5, SLC22A2, SLC22A5, SLC25A1, SLC25A3, SLC25A4, SLC26A2, SLC27A3, SLC2A14, SLC35E3, SLC6A2, SLC6A6, SLC7A8, SLC9A2, SLIT2, SLITRK6, SLPI, SMAD1, SMAD4, SMAD7, SMARCA1, SMC3, SMN1, SMOC2, SMS, SMTN, SNAI1, SNAI2, SNRPB, SNRPD3, SOCS2, SOCS3, SOD1, SOD2, SOS1, SOSTDC1, SOX10, SP1, SP3, SP4, SP5, SPAG11B, SPAG9, SPART, SPG7, SPI1, SPN, SPP1, SPRR1A, SPRR2A, SPRY1, SPRY2, SQLE, SQSTM1, SRC, SREBF1, SREBF2, SRM, SRPK2, SRSF1, SRSF10, SRSF2, SRSF3, SRY, SSR3, STAR, STARD7, STAT1, STAT3, STEAP4, STMN2, STXBP6, SUFU, SUMO2, SV2A, SYNM, SYTL2, TAF11, TAGLN, TAL1, TBX21, TBX3, TBX6, TBXA2R, TBXAS1, TBXT, TCF4, TCF7, TDO2, TEK, TERT, TF, TFPI2, TFRC, TGFA, TGFB2, TGFBI, TGFBR2, TGM1, TGM3, TH, THBD, THBS1, THRAP3, THRSP, TIAM1, TIMP1, TIMP3, TJP1, TK1, TKT, TLE1, TLE4, TLR2, TLX1, TMEM140, TMEM270, TMEM47, TMEM69, TMOD1, TNC, TNF, TNFAIP6, TNFAIP8, TNFRSF10A, TNFRSF10B, TNFRSF11B, TNFRSF8, TNFSF10, TNFSF11, TNMD, TOB1, TOB2, TOM1, TOP1, TP53, TP53AIP1, TP53BP1, TP53I11, TP53I3, TP53INP1, TP63, TP73, TPD52, TPI1, TPM1, TPO, TPPP3, TRA, TRADD, TRAF1, TRAF2, TRAF6, TRAK1, TRAP1, TRB, TRD, TRIAP1, TRIB2, TRIM10, TRIM22, TRIM25, TRMT2A, TRPV3, TSC22D1, TSC22D3, TSPAN5, TSPAN8, TSPAN9, TSPO, TST, TTC9, TTLL5, TTPA, TWIST1, TWIST2, TXNIP, TXNRD3, TYMS, TYRP1, UBE2B, UBE2C, UBE2S, UCHL3, UCN2, UGCG, UNG, USP7, UTRN, UXT, VAMP2, VASP, VAV3, VCAM1, VCAN, VDR, VEGFA, VEGFC, VIM, VIP, VIPR1, VLDLR, VWF, WIF1, WNT1, WNT10B, WNT11, WNT16, WNT2B, WNT4, WNT5A, WNT5B, WT1, XBP1, YBX3, YWHAE, ZFP36, ZFP36L1, ZNF382, ZNF385D, ZXDB, ZYX
Column: gkq149_supplementray_file_1.xls-TFactS_SignSensitive_Catalogue-Gene_name
Caption: [Supplementary Data]

Genes (39): AR, ATF6, CEBPA, CEBPD, CREB1, CREBBP, EGR1, F11, FOXO1, FOXO3, GATA4, GLI1, GLI2, GLI3, GTF3A, HNF1A, ID1, ID2, ID3, JUN, LEF1, MAF, MTF1, MYC, NFKB1, PDX1, POU2F1, PPARA, REPIN1, RFX1, RUNX2, SF1, SOAT1, SP1, SP3, STAT1, STAT3, TP53, YY1
Column: gkq149_supplementray_file_1.xls-TFactS_SignSensitive_Catalogue-TF_Name
Caption: [Supplementary Data]

Paper: PMC2887972 (part 1 of 3)
